Gene lists read by software from the paper's tables and supplementary files (Rummagene). Names were converted to human gene symbols, whatever the organism studied; row order is not kept.

Genes (8): SOS1, NTF3, IFNGR1, KIF20A, AKT3, TAB2, NFATC3, ITPR3
Column: Table_2.xlsx-4-_Selected_GSEA_PBMC_Figure_5-Unnamed_63
Caption: a pool of PBMCs (containing equal amounts of total RNA) from three mice ( **Supplementary Table 2**)  Click here for additional data file

Genes (9): CRKL, GNA11, KL, CD79B, TAB1, MS4A2, PIK3R1, ITGAL, PLA2G12B
Column: Table_2.xlsx-4-_Selected_GSEA_PBMC_Figure_5-Unnamed_64
Caption: a pool of PBMCs (containing equal amounts of total RNA) from three mice ( **Supplementary Table 2**)  Click here for additional data file

Genes (9): SHC1, MAPK1, PLA2G3, NFATC1, RHOB, MALT1, FOS, FGFR1, MAPK14
Column: Table_2.xlsx-4-_Selected_GSEA_PBMC_Figure_5-Unnamed_65
Caption: a pool of PBMCs (containing equal amounts of total RNA) from three mice ( **Supplementary Table 2**)  Click here for additional data file

Genes (9): PLA2G4E, PTPRC, RELA, KRAS, JAK2, ITGB2, MMRN1, MAP2K3, PPP2CA
Column: Table_2.xlsx-4-_Selected_GSEA_PBMC_Figure_5-Unnamed_66
Caption: a pool of PBMCs (containing equal amounts of total RNA) from three mice ( **Supplementary Table 2**)  Click here for additional data file

Genes (9): PIK3R2, BLNK, PTK2B, PPP3R2, CSK, PRKAR1A, TGFB1, RIPK2, NOS3
Column: Table_2.xlsx-4-_Selected_GSEA_PBMC_Figure_5-Unnamed_67
Caption: a pool of PBMCs (containing equal amounts of total RNA) from three mice ( **Supplementary Table 2**)  Click here for additional data file

Genes (9): AKT3, PPP3CC, TNF, PLA2G2F, SH2B2, NFKBIA, SH2D2A, PDK1, BRAF
Column: Table_2.xlsx-4-_Selected_GSEA_PBMC_Figure_5-Unnamed_68
Caption: a pool of PBMCs (containing equal amounts of total RNA) from three mice ( **Supplementary Table 2**)  Click here for additional data file

Genes (9): YWHAG, CD3E, PPP3CB, PLA2G5, MAP2K1, MAPK3, IL3, FGF10, VWF
Column: Table_2.xlsx-4-_Selected_GSEA_PBMC_Figure_5-Unnamed_69
Caption: a pool of PBMCs (containing equal amounts of total RNA) from three mice ( **Supplementary Table 2**)  Click here for additional data file

Genes (9): KRAS, IRS2, CD244, PLA2G12B, AKT1S1, GNAQ, RASGRP3, MAPK14, NFKBIB
Column: Table_2.xlsx-4-_Selected_GSEA_PBMC_Figure_5-Unnamed_70
Caption: a pool of PBMCs (containing equal amounts of total RNA) from three mice ( **Supplementary Table 2**)  Click here for additional data file

Genes (8): COL1A2, NFATC3, CAMK2D, PLA2G3, MAPKAPK2, FOXO3, LYN, CDC42
Column: Table_2.xlsx-4-_Selected_GSEA_PBMC_Figure_5-Unnamed_71
Caption: a pool of PBMCs (containing equal amounts of total RNA) from three mice ( **Supplementary Table 2**)  Click here for additional data file

Genes (8): PLA2G4E, CD247, TRPC3, PRF1, MAP2K1, PTEN, BEX3, VAV1
Column: Table_2.xlsx-4-_Selected_GSEA_PBMC_Figure_5-Unnamed_72
Caption: a pool of PBMCs (containing equal amounts of total RNA) from three mice ( **Supplementary Table 2**)  Click here for additional data file

Genes (8): THEM4, PIK3R2, MAPK10, PLA2G5, SHC2, CBX5, PLCG2, PAK1
Column: Table_2.xlsx-4-_Selected_GSEA_PBMC_Figure_5-Unnamed_73
Caption: a pool of PBMCs (containing equal amounts of total RNA) from three mice ( **Supplementary Table 2**)  Click here for additional data file

Genes (7): NFKB1, PIK3CG, PRKCG, CREB1, MAPK12, KRAS, IKBKB
Column: Table_2.xlsx-4-_Selected_GSEA_PBMC_Figure_5-Unnamed_74
Caption: a pool of PBMCs (containing equal amounts of total RNA) from three mice ( **Supplementary Table 2**)  Click here for additional data file

Genes (8): DLG1, BRAF, SPRY2, FCER1G, PIK3R3, PLCG2, DOCK9, ICAM2
Column: Table_2.xlsx-4-_Selected_GSEA_PBMC_Figure_5-Unnamed_75
Caption: a pool of PBMCs (containing equal amounts of total RNA) from three mice ( **Supplementary Table 2**)  Click here for additional data file

Genes (8): PIK3R3, ARAF, RHOG, PDPK1, MAP2K1, RASGRP1, CHP1, RPS6KA5
Column: Table_2.xlsx-4-_Selected_GSEA_PBMC_Figure_5-Unnamed_76
Caption: a pool of PBMCs (containing equal amounts of total RNA) from three mice ( **Supplementary Table 2**)  Click here for additional data file

Genes (8): EP300, NCK1, FOXO3, SOS2, TYROBP, FGF9, LYN, CHP1
Column: Table_2.xlsx-4-_Selected_GSEA_PBMC_Figure_5-Unnamed_77
Caption: a pool of PBMCs (containing equal amounts of total RNA) from three mice ( **Supplementary Table 2**)  Click here for additional data file

Genes (7): ABL1, VAV1, GNG3, CDK4, SOS1, FCER1G, AKT1
Column: Table_2.xlsx-4-_Selected_GSEA_PBMC_Figure_5-Unnamed_78
Caption: a pool of PBMCs (containing equal amounts of total RNA) from three mice ( **Supplementary Table 2**)  Click here for additional data file

Genes (8): IRAK1, PTPN6, PLCG2, PIK3R1, NFATC2, MAP2K1, LCP2, CBLB
Column: Table_2.xlsx-4-_Selected_GSEA_PBMC_Figure_5-Unnamed_79
Caption: a pool of PBMCs (containing equal amounts of total RNA) from three mice ( **Supplementary Table 2**)  Click here for additional data file

Genes (8): PRKACA, NFATC1, NFATC2, TRIB3, SHC2, PTGS2, PIK3R3, PRDM4
Column: Table_2.xlsx-4-_Selected_GSEA_PBMC_Figure_5-Unnamed_80
Caption: a pool of PBMCs (containing equal amounts of total RNA) from three mice ( **Supplementary Table 2**)  Click here for additional data file

Genes (8): VAV1, SOS2, PPP3CC, BAX, APP, FGFR2, MAPK1, SPHK2
Column: Table_2.xlsx-4-_Selected_GSEA_PBMC_Figure_5-Unnamed_81
Caption: a pool of PBMCs (containing equal amounts of total RNA) from three mice ( **Supplementary Table 2**)  Click here for additional data file

Genes (8): MAFG, PPP3CB, AKT1, PTPN11, PRKCG, AKT3, CARD11, MAPK1
Column: Table_2.xlsx-4-_Selected_GSEA_PBMC_Figure_5-Unnamed_82
Caption: a pool of PBMCs (containing equal amounts of total RNA) from three mice ( **Supplementary Table 2**)  Click here for additional data file

Genes (8): MAPK1, ESAM, MAPK11, TEC, SYK, PLCG2, STAT5A, SPHK1
Column: Table_2.xlsx-4-_Selected_GSEA_PBMC_Figure_5-Unnamed_83
Caption: a pool of PBMCs (containing equal amounts of total RNA) from three mice ( **Supplementary Table 2**)  Click here for additional data file

Genes (8): ATP2A2, CHP2, PLA2G6, MAP3K1, ITPR2, PDCD1, PIK3R3, PRKCD
Column: Table_2.xlsx-4-_Selected_GSEA_PBMC_Figure_5-Unnamed_84
Caption: a pool of PBMCs (containing equal amounts of total RNA) from three mice ( **Supplementary Table 2**)  Click here for additional data file

Genes (8): NFATC3, SYK, MAP2K7, GP1BA, CHP2, CDKN1A, PIK3CB, CHP1
Column: Table_2.xlsx-4-_Selected_GSEA_PBMC_Figure_5-Unnamed_85
Caption: a pool of PBMCs (containing equal amounts of total RNA) from three mice ( **Supplementary Table 2**)  Click here for additional data file

Genes (8): PDE1A, PLA2G6, IFNG, BCL10, SLC7A10, PIK3CB, SOS1, PAK2
Column: Table_2.xlsx-4-_Selected_GSEA_PBMC_Figure_5-Unnamed_86
Caption: a pool of PBMCs (containing equal amounts of total RNA) from three mice ( **Supplementary Table 2**)  Click here for additional data file

Genes (7): SOS2, CD3D, TNF, DGKB, CNTRL, MAPK3, PIK3R1
Column: Table_2.xlsx-4-_Selected_GSEA_PBMC_Figure_5-Unnamed_87
Caption: a pool of PBMCs (containing equal amounts of total RNA) from three mice ( **Supplementary Table 2**)  Click here for additional data file

Genes (8): MGLL, ADCY3, GRB2, CSF2, PTPN6, ITK, NGF, PLA2G1B
Column: Table_2.xlsx-4-_Selected_GSEA_PBMC_Figure_5-Unnamed_88
Caption: a pool of PBMCs (containing equal amounts of total RNA) from three mice ( **Supplementary Table 2**)  Click here for additional data file

Genes (7): PIK3CB, NFATC2, ZMYM2, IRS4, PAK1, DOCK8, NFATC4
Column: Table_2.xlsx-4-_Selected_GSEA_PBMC_Figure_5-Unnamed_89
Caption: a pool of PBMCs (containing equal amounts of total RNA) from three mice ( **Supplementary Table 2**)  Click here for additional data file

Genes (8): MAPK1, CAMK2B, CTLA4, PRKACB, MAPK3, ACTN1, HRAS, NFKBIB
Column: Table_2.xlsx-4-_Selected_GSEA_PBMC_Figure_5-Unnamed_90
Caption: a pool of PBMCs (containing equal amounts of total RNA) from three mice ( **Supplementary Table 2**)  Click here for additional data file

Genes (7): MAG, HRAS, FGFR1OP2, MALT1, SYK, GRB2, AKT3
Column: Table_2.xlsx-4-_Selected_GSEA_PBMC_Figure_5-Unnamed_91
Caption: a pool of PBMCs (containing equal amounts of total RNA) from three mice ( **Supplementary Table 2**)  Click here for additional data file

Genes (6): YWHAH, KRAS, CHP2, PPP2CA, CDK1, PLA2G1B
Column: Table_2.xlsx-4-_Selected_GSEA_PBMC_Figure_5-Unnamed_92
Caption: a pool of PBMCs (containing equal amounts of total RNA) from three mice ( **Supplementary Table 2**)  Click here for additional data file

Genes (6): TNF, MAP2K6, NFKBIA, MAPK14, FGF7, GNG2
Column: Table_2.xlsx-4-_Selected_GSEA_PBMC_Figure_5-Unnamed_93
Caption: a pool of PBMCs (containing equal amounts of total RNA) from three mice ( **Supplementary Table 2**)  Click here for additional data file

Genes (6): RAP1A, KIF2A, CD4, TNFRSF10B, FOXO1, HRAS
Column: Table_2.xlsx-4-_Selected_GSEA_PBMC_Figure_5-Unnamed_94
Caption: a pool of PBMCs (containing equal amounts of total RNA) from three mice ( **Supplementary Table 2**)  Click here for additional data file

Genes (6): IL5, CAMK4, MFN1, MAP2K1, RPS6KA2, IFNAR1
Column: Table_2.xlsx-4-_Selected_GSEA_PBMC_Figure_5-Unnamed_95
Caption: a pool of PBMCs (containing equal amounts of total RNA) from three mice ( **Supplementary Table 2**)  Click here for additional data file

Genes (5): VAV1, PPP2R5E, CALM3, CDC42, CSF2
Column: Table_2.xlsx-4-_Selected_GSEA_PBMC_Figure_5-Unnamed_96
Caption: a pool of PBMCs (containing equal amounts of total RNA) from three mice ( **Supplementary Table 2**)  Click here for additional data file

Genes (5): PIK3CB, PHLPP1, SHC3, TRPC6, IKBKB
Column: Table_2.xlsx-4-_Selected_GSEA_PBMC_Figure_5-Unnamed_97
Caption: a pool of PBMCs (containing equal amounts of total RNA) from three mice ( **Supplementary Table 2**)  Click here for additional data file

Genes (5): PIK3R3, PIK3R2, MAPK3, PROC, ADCY6
Column: Table_2.xlsx-4-_Selected_GSEA_PBMC_Figure_5-Unnamed_98
Caption: a pool of PBMCs (containing equal amounts of total RNA) from three mice ( **Supplementary Table 2**)  Click here for additional data file

Genes (5): IRAK4, BCR, PRKCZ, CHP1, GRB2
Column: Table_2.xlsx-4-_Selected_GSEA_PBMC_Figure_5-Unnamed_99
Caption: a pool of PBMCs (containing equal amounts of total RNA) from three mice ( **Supplementary Table 2**)  Click here for additional data file

Genes (5): FGFR4, IFNG, ZAP70, GNA13, NFKB1
Column: Table_2.xlsx-4-_Selected_GSEA_PBMC_Figure_5-Unnamed_100
Caption: a pool of PBMCs (containing equal amounts of total RNA) from three mice ( **Supplementary Table 2**)  Click here for additional data file

Genes (5): SOS2, FASLG, ATF4, LRP8, IL17RD
Column: Table_2.xlsx-4-_Selected_GSEA_PBMC_Figure_5-Unnamed_101
Caption: a pool of PBMCs (containing equal amounts of total RNA) from three mice ( **Supplementary Table 2**)  Click here for additional data file

Genes (5): AKT1, NFATC4, NTRK1, FGF22, THBD
Column: Table_2.xlsx-4-_Selected_GSEA_PBMC_Figure_5-Unnamed_102
Caption: a pool of PBMCs (containing equal amounts of total RNA) from three mice ( **Supplementary Table 2**)  Click here for additional data file

Genes (5): ARHGDIB, KRAS, HABP4, HRAS, PTPN6
Column: Table_2.xlsx-4-_Selected_GSEA_PBMC_Figure_5-Unnamed_103
Caption: a pool of PBMCs (containing equal amounts of total RNA) from three mice ( **Supplementary Table 2**)  Click here for additional data file

Genes (18): TEK, PIK3CA, MLST8, ACTG1, CD200R1, IL12A, ADD1, ADCY4, MAPK8, DFFB, TLL1, GBP2, PSMA3, NOD2, IL13, SPTBN2, CD4, PPP2CB
Column: Table_2.xlsx-5-_Selected_GSEA_sdLN_Figure6B-Genes_from_gene_set
Caption: a pool of PBMCs (containing equal amounts of total RNA) from three mice ( **Supplementary Table 2**)  Click here for additional data file

Genes (20): IL4, COL8A2, NUP153, DFFA, DNM1L, CD3G, CTSF, PRKCA, PSME1, FRS2, ITGB1, CD40LG, IRAK3, CD3E, CD28, CHUK, NCAM1, TRAF6, GNB3, ADCY7
Column: Table_2.xlsx-5-_Selected_GSEA_sdLN_Figure6B-Unnamed_12
Caption: a pool of PBMCs (containing equal amounts of total RNA) from three mice ( **Supplementary Table 2**)  Click here for additional data file

Genes (21): KLC2, CD19, MAPK14, UBA52, CD7, IL12A, HMGB1, TRAF6, MAPK13, CHUK, CIITA, IL4, PSMB8, COL12A1, SQSTM1, RAF1, ADCY1, RICTOR, PDE1B, PIK3CA, ANP32A
Column: Table_2.xlsx-5-_Selected_GSEA_sdLN_Figure6B-Unnamed_13
Caption: a pool of PBMCs (containing equal amounts of total RNA) from three mice ( **Supplementary Table 2**)  Click here for additional data file

Genes (22): FGF17, NFKB1, CD2, IL1R1, RAC1, IL2, CHUK, CLDN4, TJP1, IL1A, THEM4, ITGB1, KIF26A, COL15A1, ADCY3, EIF4E3, ITGAM, IL4R, PPP2CB, SP100, PSMD1, PRF1
Column: Table_2.xlsx-5-_Selected_GSEA_sdLN_Figure6B-Unnamed_14
Caption: a pool of PBMCs (containing equal amounts of total RNA) from three mice ( **Supplementary Table 2**)  Click here for additional data file

Genes (22): CCL3, RIPK2, BMP1, PIK3CD, ADCY6, MAP2K1, IL1B, AP1M2, HCST, PDPK1, CD5, JUN, IKBKB, GZMA, CD80, MKNK1, GP1BB, PLCG1, IRF6, H1-4, RELA, PSMA7
Column: Table_2.xlsx-5-_Selected_GSEA_sdLN_Figure6B-Unnamed_15
Caption: a pool of PBMCs (containing equal amounts of total RNA) from three mice ( **Supplementary Table 2**)  Click here for additional data file

Genes (21): IL10, MAPK14, PIK3R1, IKBKG, IFNGR2, CD3G, RPS27A, ATF2, ADCY2, LMNA, PPIB, RIPK2, RAPGEF3, IL12A, B2M, PRKCA, AP1M1, IFNGR1, FGG, PSMC2, APEX1
Column: Table_2.xlsx-5-_Selected_GSEA_sdLN_Figure6B-Unnamed_16
Caption: a pool of PBMCs (containing equal amounts of total RNA) from three mice ( **Supplementary Table 2**)  Click here for additional data file

Genes (22): GNAL, NME1, CD40, PSMD13, ELK1, MAP2K3, KLB, PRKCQ, COL6A3, RELA, TJP2, RNASEL, DOCK3, IL12RB2, TRIB3, DNM2, ICAM1, TLR7, ACTN3, SKP1, CD8B, VAV1
Column: Table_2.xlsx-5-_Selected_GSEA_sdLN_Figure6B-Unnamed_17
Caption: a pool of PBMCs (containing equal amounts of total RNA) from three mice ( **Supplementary Table 2**)  Click here for additional data file

Genes (21): TLR9, FGF6, AAAS, AKT3, GNAI3, CALM2, AP2B1, FAS, CAMK2B, TLR2, IRAK1, H1-1, KIF26A, PSMD8, COL9A2, CD226, NFKB1, IKBKG, IFNG, ADCY8, SET
Column: Table_2.xlsx-5-_Selected_GSEA_sdLN_Figure6B-Unnamed_18
Caption: a pool of PBMCs (containing equal amounts of total RNA) from three mice ( **Supplementary Table 2**)  Click here for additional data file

Genes (20): IKBKB, GNAI1, CALM2, AP1S2, IL2, UBE2N, ITGAX, KPNA1, COL23A1, PSMB2, HMGB2, NCAM1, CBL, CD160, FASLG, PML, ADCY9, PIK3R2, NOD1, SHC1
Column: Table_2.xlsx-5-_Selected_GSEA_sdLN_Figure6B-Unnamed_19
Caption: a pool of PBMCs (containing equal amounts of total RNA) from three mice ( **Supplementary Table 2**)  Click here for additional data file

Genes (21): TLR4, BTRC, NUP85, IFNGR1, CD28, PTEN, CD96, COL17A1, KIF15, TRAF6, TRAF2, KL, IL12RB1, ADCY5, FNTA, IL1RN, PLCG1, AKT1, CD247, PSMC5, CDK5
Column: Table_2.xlsx-5-_Selected_GSEA_sdLN_Figure6B-Unnamed_20
Caption: a pool of PBMCs (containing equal amounts of total RNA) from three mice ( **Supplementary Table 2**)  Click here for additional data file

Genes (18): NFKB1, PSMC1, ITGB1, IFNG, OSBPL1A, IRF9, APC, IL4, IL12B, RELA, PDPK1, IL1A, COL4A4, FGFR1, WEE1, CDH1, MAP3K8, EIF4E2
Column: Table_2.xlsx-5-_Selected_GSEA_sdLN_Figure6B-Unnamed_21
Caption: a pool of PBMCs (containing equal amounts of total RNA) from three mice ( **Supplementary Table 2**)  Click here for additional data file

Genes (19): RBX1, CRTAM, IL10, IL3, MAPK13, EIF4A2, PIK3R1, PPP2CA, CDH1, IRF5, MAPKAP1, KIF23, CCR4, RAPGEF3, PIK3CA, COLGALT2, JUN, PSMB1, IL1RAP
Column: Table_2.xlsx-5-_Selected_GSEA_sdLN_Figure6B-Unnamed_22
Caption: a pool of PBMCs (containing equal amounts of total RNA) from three mice ( **Supplementary Table 2**)  Click here for additional data file

Genes (18): RELA, PELI1, LMNB1, B2M, JAK1, CIITA, SERPINF2, CCR7, OAS3, DYNC1I1, BRAF, ADAMTS3, CD80, CD3E, CLDN15, IFNB1, MAP4K5, PSMB5
Column: Table_2.xlsx-5-_Selected_GSEA_sdLN_Figure6B-Unnamed_23
Caption: a pool of PBMCs (containing equal amounts of total RNA) from three mice ( **Supplementary Table 2**)  Click here for additional data file

Genes (19): PRKCB, TOLLIP, KPNA1, PSMD7, FGF10, CTSD, COL24A1, CD247, CAMK2A, DSP, ICAM1, MAP3K1, IRAK2, IL10, LAT, PIK3CA, IL4, ITGAM, HRG
Column: Table_2.xlsx-5-_Selected_GSEA_sdLN_Figure6B-Unnamed_24
Caption: a pool of PBMCs (containing equal amounts of total RNA) from three mice ( **Supplementary Table 2**)  Click here for additional data file

Genes (19): NFATC2, TNFRSF9, SPRY2, PSMA5, TAB1, CD40, MAPK12, MAP2K1, COL1A2, KLRK1, PIK3R2, IFNG, VAV2, AKT2, TGFB2, SCG3, NUP58, MAPT, RILP
Column: Table_2.xlsx-5-_Selected_GSEA_sdLN_Figure6B-Unnamed_25
Caption: a pool of PBMCs (containing equal amounts of total RNA) from three mice ( **Supplementary Table 2**)  Click here for additional data file

Genes (18): LILRB4, TRAT1, MYL2, PSMD12, SPTAN1, FGF9, TUBA4A, CXCR3, NUP43, COLGALT1, IRAK3, IL4, CSF2, NFATC1, FYN, IL1B, DNM1, NFKBIA
Column: Table_2.xlsx-5-_Selected_GSEA_sdLN_Figure6B-Unnamed_26
Caption: a pool of PBMCs (containing equal amounts of total RNA) from three mice ( **Supplementary Table 2**)  Click here for additional data file

Genes (18): EIF2AK2, NRAS, KIF20A, RAC2, IL18R1, IL12B, MAP3K5, TGFB2, PLCG1, MAP3K14, FGFR2, PSMC3, CD3D, IRF7, ICAM4, COL14A1, IKBKB, HMGB2
Column: Table_2.xlsx-5-_Selected_GSEA_sdLN_Figure6B-Unnamed_27
Caption: a pool of PBMCs (containing equal amounts of total RNA) from three mice ( **Supplementary Table 2**)  Click here for additional data file

Genes (18): MALT1, DFFB, CCR1, SP100, CD86, TAB3, FYN, JUN, ANPEP, IRAK1, SIPA1, COL25A1, PSMA1, PTPN2, FGF7, CTSK, KIF15, CD81
Column: Table_2.xlsx-5-_Selected_GSEA_sdLN_Figure6B-Unnamed_28
Caption: a pool of PBMCs (containing equal amounts of total RNA) from three mice ( **Supplementary Table 2**)  Click here for additional data file

Genes (18): MAP3K8, FGFR4, COL5A1, PIK3R5, IRAK1, PRKAR2B, TRIM25, MTOR, MAPK11, BIRC2, CD3E, TLR2, PRKCB, CCL4, NFKBIA, SEC31A, PSMA4, IRF4
Column: Table_2.xlsx-5-_Selected_GSEA_sdLN_Figure6B-Unnamed_29
Caption: a pool of PBMCs (containing equal amounts of total RNA) from three mice ( **Supplementary Table 2**)  Click here for additional data file

Genes (17): FGF22, NUP107, TGFB3, PELI3, COL4A1, PTPN7, PTPN1, F12, ITGA4, CD247, PIK3R3, IL5, CD4, PSMB3, DYNC1H1, CTNNB1, MMP2
Column: Table_2.xlsx-5-_Selected_GSEA_sdLN_Figure6B-Unnamed_30
Caption: a pool of PBMCs (containing equal amounts of total RNA) from three mice ( **Supplementary Table 2**)  Click here for additional data file

Genes (16): DFFA, MAP3K14, CD36, MX1, SH3GL2, TGFB1, CD44, FOS, PSMC4, FGF3, IKBKB, GNAI2, C3, PPP3CC, SERPINH1, CUL1
Column: Table_2.xlsx-5-_Selected_GSEA_sdLN_Figure6B-Unnamed_31
Caption: a pool of PBMCs (containing equal amounts of total RNA) from three mice ( **Supplementary Table 2**)  Click here for additional data file

Genes (16): CD3G, MYD88, PELI2, FGF5, COL6A2, JAM2, PIAS1, TAB2, AP2A1, TMSB4X, MAP3K1, PSMB10, IFNGR2, IRF6, ITGB7, ACIN1
Column: Table_2.xlsx-5-_Selected_GSEA_sdLN_Figure6B-Unnamed_32
Caption: a pool of PBMCs (containing equal amounts of total RNA) from three mice ( **Supplementary Table 2**)  Click here for additional data file

Genes (14): DYNC2LI1, EIF4G3, CARD11, IRF2, MAP2K4, PAK2, PCOLCE, TGFB1, CALM3, ITGAL, FGF23, CCR2, ROCK2, F11
Column: Table_2.xlsx-5-_Selected_GSEA_sdLN_Figure6B-Unnamed_33
Caption: a pool of PBMCs (containing equal amounts of total RNA) from three mice ( **Supplementary Table 2**)  Click here for additional data file

Genes (15): PSMA2, IFNGR2, FGF8, CSF2, TRAF6, MYL7, H1-0, TNF, CXADR, COL27A1, IL1A, SLC16A8, B2M, PPP3CB, PIK3CB
Column: Table_2.xlsx-5-_Selected_GSEA_sdLN_Figure6B-Unnamed_34
Caption: a pool of PBMCs (containing equal amounts of total RNA) from three mice ( **Supplementary Table 2**)  Click here for additional data file

Genes (16): FGF4, PLCG1, BMX, CRTAP, ECSIT, PSME2, RAPGEF4, JUN, ITGB2, KIF3C, CXCR4, IP6K2, MAPK14, IRF1, CHUK, BCL10
Column: Table_2.xlsx-5-_Selected_GSEA_sdLN_Figure6B-Unnamed_35
Caption: a pool of PBMCs (containing equal amounts of total RNA) from three mice ( **Supplementary Table 2**)  Click here for additional data file

Genes (15): UBE2N, NFATC3, AP1B1, PDE6G, FGF1, BCAP31, RAP1B, CD28, POM121, IL1R1, POMP, GBP5, NFKB1, ADAMTS2, VCAM1
Column: Table_2.xlsx-5-_Selected_GSEA_sdLN_Figure6B-Unnamed_36
Caption: a pool of PBMCs (containing equal amounts of total RNA) from three mice ( **Supplementary Table 2**)  Click here for additional data file

Genes (15): PSMA6, VIM, ICAM1, CDH5, IL1R2, IL5, JAML, P3H3, CAMK2D, CD3D, MAPK1, LGMN, MAP2K6, RBSN, IRAK4
Column: Table_2.xlsx-5-_Selected_GSEA_sdLN_Figure6B-Unnamed_37
Caption: a pool of PBMCs (containing equal amounts of total RNA) from three mice ( **Supplementary Table 2**)  Click here for additional data file

Genes (15): CRK, IFITM1, JAK1, NFKBIA, IFNGR1, KPNB1, FGFR3, EIF4A1, PLOD2, CCR5, MYD88, MSN, DCTN1, PSMD14, MAP3K1
Column: Table_2.xlsx-5-_Selected_GSEA_sdLN_Figure6B-Unnamed_38
Caption: a pool of PBMCs (containing equal amounts of total RNA) from three mice ( **Supplementary Table 2**)  Click here for additional data file

Genes (14): TLR4, PPP3CA, PSME4, CD3D, IRAK2, TLL2, FGF2, CAMK2B, STK24, SUMO1, PIK3CG, SEC23A, IRAK4, ALDOA
Column: Table_2.xlsx-5-_Selected_GSEA_sdLN_Figure6B-Unnamed_39
Caption: a pool of PBMCs (containing equal amounts of total RNA) from three mice ( **Supplementary Table 2**)  Click here for additional data file

Genes (12): PLEC, C3, SOS1, PML, CLDN5, COL28A1, ICAM2, MAPK3, IFNG, MYD88, IL1RAP, KIF2A
Column: Table_2.xlsx-5-_Selected_GSEA_sdLN_Figure6B-Unnamed_40
Caption: a pool of PBMCs (containing equal amounts of total RNA) from three mice ( **Supplementary Table 2**)  Click here for additional data file

Genes (13): DYNC1LI2, PKP1, NCF4, NUP37, IL1RN, GRB2, HDAC1, PLOD1, PIK3R1, RAC1, IRF8, NECTIN2, PSMA8
Column: Table_2.xlsx-5-_Selected_GSEA_sdLN_Figure6B-Unnamed_41
Caption: a pool of PBMCs (containing equal amounts of total RNA) from three mice ( **Supplementary Table 2**)  Click here for additional data file

Genes (13): PSMB7, PTAFR, CLDN8, P4HB, MARCKSL1, CASP8, GNG12, FGF18, MAP3K3, SEC13, NUP210, TYROBP, CALM1
Column: Table_2.xlsx-5-_Selected_GSEA_sdLN_Figure6B-Unnamed_42
Caption: a pool of PBMCs (containing equal amounts of total RNA) from three mice ( **Supplementary Table 2**)  Click here for additional data file

Genes (13): ITGB2, AP2M1, CD34, PRKCQ, SELP, VCAM1, TOLLIP, PSMB9, COL2A1, IFNGR1, FGF20, ELK1, ESAM
Column: Table_2.xlsx-5-_Selected_GSEA_sdLN_Figure6B-Unnamed_43
Caption: a pool of PBMCs (containing equal amounts of total RNA) from three mice ( **Supplementary Table 2**)  Click here for additional data file

Genes (11): FOS, PSMB11, CYBB, EIF4E, CTSC, COL19A1, TAB2, CD40, IRF3, CYBA, ITGAM
Column: Table_2.xlsx-5-_Selected_GSEA_sdLN_Figure6B-Unnamed_44
Caption: a pool of PBMCs (containing equal amounts of total RNA) from three mice ( **Supplementary Table 2**)  Click here for additional data file

Genes (12): RASA1, PCOLCE2, PSMC6, TNIP2, ACTN1, EIF4G1, KLC3, SELL, DBNL, NCF1, MERTK, SOCS1
Column: Table_2.xlsx-5-_Selected_GSEA_sdLN_Figure6B-Unnamed_45
Caption: a pool of PBMCs (containing equal amounts of total RNA) from three mice ( **Supplementary Table 2**)  Click here for additional data file

Genes (12): DYNC2H1, KPNA2, PSMD3, TAB1, COL10A1, TGFB3, SH2B3, PTK2, MAPK3, CD8A, PRKCB, PTPN6
Column: Table_2.xlsx-5-_Selected_GSEA_sdLN_Figure6B-Unnamed_46
Caption: a pool of PBMCs (containing equal amounts of total RNA) from three mice ( **Supplementary Table 2**)  Click here for additional data file

Genes (11): SOCS3, MAPK12, CTSH, NFKBIA, IFITM1, OCLN, GRB2, COL8A1, RAC2, PSMD6, MAP2K6
Column: Table_2.xlsx-5-_Selected_GSEA_sdLN_Figure6B-Unnamed_47
Caption: a pool of PBMCs (containing equal amounts of total RNA) from three mice ( **Supplementary Table 2**)  Click here for additional data file

Genes (10): NUP42, OAS2, PSMF1, PIK3R5, CASP3, NOS2, CLDN1, ZAP70, COL6A1, KIF11
Column: Table_2.xlsx-5-_Selected_GSEA_sdLN_Figure6B-Unnamed_48
Caption: a pool of PBMCs (containing equal amounts of total RNA) from three mice ( **Supplementary Table 2**)  Click here for additional data file

Genes (10): UBE2L6, JAM2, GSN, CTNNA3, NFKBIA, PSMD2, PRKCD, IL1B, COL9A1, SAR1B
Column: Table_2.xlsx-5-_Selected_GSEA_sdLN_Figure6B-Unnamed_49
Caption: a pool of PBMCs (containing equal amounts of total RNA) from three mice ( **Supplementary Table 2**)  Click here for additional data file

Genes (10): UBA7, ICAM1, COL13A1, JAK2, NCF2, PSMD11, DCTN6, NFATC4, DGKG, ROCK1
Column: Table_2.xlsx-5-_Selected_GSEA_sdLN_Figure6B-Unnamed_50
Caption: a pool of PBMCs (containing equal amounts of total RNA) from three mice ( **Supplementary Table 2**)  Click here for additional data file

Genes (9): PSMB6, ANGPT2, IRF9, PIK3CG, MYL11, SATB1, COL4A6, SEC24B, IFNG
Column: Table_2.xlsx-5-_Selected_GSEA_sdLN_Figure6B-Unnamed_51
Caption: a pool of PBMCs (containing equal amounts of total RNA) from three mice ( **Supplementary Table 2**)  Click here for additional data file

Genes (9): EIF4G2, PSMB4, KIF18A, COL16A1, VEGFB, PTPN6, HRAS, PTPN11, DSG3
Column: Table_2.xlsx-5-_Selected_GSEA_sdLN_Figure6B-Unnamed_52
Caption: a pool of PBMCs (containing equal amounts of total RNA) from three mice ( **Supplementary Table 2**)  Click here for additional data file

Genes (9): MAPK11, IL12B, GAS2, DYNLL2, COL4A2, PSMD4, PPBP, MAP2K4, IRF5
Column: Table_2.xlsx-5-_Selected_GSEA_sdLN_Figure6B-Unnamed_53
Caption: a pool of PBMCs (containing equal amounts of total RNA) from three mice ( **Supplementary Table 2**)  Click here for additional data file

Genes (8): CLTA, PSME3, H1-2, PTGS2, P3H2, MYB, CLDN3, NUP133
Column: Table_2.xlsx-5-_Selected_GSEA_sdLN_Figure6B-Unnamed_54
Caption: a pool of PBMCs (containing equal amounts of total RNA) from three mice ( **Supplementary Table 2**)  Click here for additional data file

Genes (6): CASP6, CLDN18, PIN1, COL11A1, KIF20A, TAB2
Column: Table_2.xlsx-5-_Selected_GSEA_sdLN_Figure6B-Unnamed_55
Caption: a pool of PBMCs (containing equal amounts of total RNA) from three mice ( **Supplementary Table 2**)  Click here for additional data file

Genes (7): NOX1, GNA11, PRKCD, KIF5A, TAB1, COL22A1, OAS3
Column: Table_2.xlsx-5-_Selected_GSEA_sdLN_Figure6B-Unnamed_56
Caption: a pool of PBMCs (containing equal amounts of total RNA) from three mice ( **Supplementary Table 2**)  Click here for additional data file

Genes (7): RHOB, COL5A2, MAPK1, CAMK2A, KIF2C, DSG2, VAV3
Column: Table_2.xlsx-5-_Selected_GSEA_sdLN_Figure6B-Unnamed_57
Caption: a pool of PBMCs (containing equal amounts of total RNA) from three mice ( **Supplementary Table 2**)  Click here for additional data file

Genes (7): AP2A2, ADAMTS14, CASP7, MMRN1, JAK2, ITGA4, IFNG
Column: Table_2.xlsx-5-_Selected_GSEA_sdLN_Figure6B-Unnamed_58
Caption: a pool of PBMCs (containing equal amounts of total RNA) from three mice ( **Supplementary Table 2**)  Click here for additional data file

Genes (6): CSK, KIF22, NUP155, PIK3R1, COL9A3, TGFB1
Column: Table_2.xlsx-5-_Selected_GSEA_sdLN_Figure6B-Unnamed_59
Caption: a pool of PBMCs (containing equal amounts of total RNA) from three mice ( **Supplementary Table 2**)  Click here for additional data file

Genes (6): PTK2, SH2B2, NUP214, KIF2B, TNF, COL4A5
Column: Table_2.xlsx-5-_Selected_GSEA_sdLN_Figure6B-Unnamed_60
Caption: a pool of PBMCs (containing equal amounts of total RNA) from three mice ( **Supplementary Table 2**)  Click here for additional data file

Genes (6): RANBP2, VWF, CLTC, COL5A3, RHOH, MAPK3
Column: Table_2.xlsx-5-_Selected_GSEA_sdLN_Figure6B-Unnamed_61
Caption: a pool of PBMCs (containing equal amounts of total RNA) from three mice ( **Supplementary Table 2**)  Click here for additional data file

Genes (5): NFKBIB, DCTN3, COL11A2, GNAQ, TXK
Column: Table_2.xlsx-5-_Selected_GSEA_sdLN_Figure6B-Unnamed_62
Caption: a pool of PBMCs (containing equal amounts of total RNA) from three mice ( **Supplementary Table 2**)  Click here for additional data file

Genes (5): ACTR1B, OCLN, IRF7, PLOD3, COL1A2
Column: Table_2.xlsx-5-_Selected_GSEA_sdLN_Figure6B-Unnamed_63
Caption: a pool of PBMCs (containing equal amounts of total RNA) from three mice ( **Supplementary Table 2**)  Click here for additional data file

Paper: PMC7996093 (part 2 of 2)
